Paper: PMC5833835
Gene lists read by software from the paper's tables and supplementary files (Rummagene). Names were converted to human gene symbols, whatever the organism studied; row order is not kept.

Column: 41419_2017_173_MOESM6_ESM.xlsx-Differential_expression-Name
Caption: Differential gene-regulatory analysis of expressed genes
Genes (1569): AARS1 ABAT ABCA7 ABCC1 ABCC4 ABCC6 ABHD2 ABI3 ABTB1 ABTB3 ACAA1 ACAP3 ACBD6 ACD ACOT11 ACP3 ACSM1 ACYP2 ADAM11 ADAM22 ADAM28 ADAMTS1 ADAMTS14 ADAMTSL4 ADAP2 ADCY3 ADCY4 ADD1 ADD3 ADI1 ADM2 ADORA3 ADSL AEN AFF2 AFF3 AGO1 AGO4 AGPAT5 AHCY AHNAK AK4 AKAP13 ALAS1 ALDH18A1 ALDH1B1 ALDH5A1 ALG9 ALKBH2 ALOX5AP ALPK1 ALS2 ALS2CL AMER1 AMY2B ANGEL1 ANKLE1 ANKRD13B ANKRD18A ANKRD22 ANKRD27 ANO7 ANTXR2 AP1AR AP1S2 APAF1 APBB1IP APBB2 APLP2 APOBR APOL6 AR ARAP1 ARAP3 ARHGAP12 ARHGAP23 ARHGAP24 ARHGAP25 ARHGAP26 ARHGAP30 ARHGAP4 ARHGAP9 ARHGEF1 ARID5B ARL4C ARL6IP5 ARL8A ARPC5 ARRB1 ARRB2 ARRDC3 ARRDC4 ARSA ASB2 ASIC1 ASNS ASPNAT ASRGL1 ASXL3 ATAD3B ATF3 ATF5 ATG16L2 ATG2A ATIC ATOH8 ATOSB ATP10D ATP13A3 ATP2A3 ATP2B4 ATP6AP1 ATP6V0A1 ATP6V0D1 ATP6V1B2 ATP7A ATP8B3 ATP8B4 B3GALT4 B3GNT5 B3GNT8 B4GALNT3 B4GALT1 B4GALT2 B4GALT5 BACH2 BAG2 BAHCC1 BAIAP2L1 BATF2 BATF3 BAZ2B BBLN BBS10 BCAT1 BCL11A BCL11B BCL2 BCL2A1 BCL3 BCL6 BCL7A BCL9 BCL9L BEND6 BHLHE22 BHLHE40 BHLHE41 BIN1 BIN2 BIN3 BIRC2 BLMH BLTP1 BMP6 BMPR2 BNC2 BOP1 BPI BRCA2 BRIX1 BRPF3 BST1 BTBD10 BTG1 BTG2 BTN2A1 BZW2 C1GALT1C1 C1QA C1R C1RL C1orf21 C2CD5 C4orf46 C5 C8orf58 CA2 CA8 CACNA1E CACNA2D3 CACNA2D4 CAD CADM1 CALCOCO1 CAMKK1 CAMKMT CAMKV CAMLG CAMSAP2 CAMTA2 CAP1 CAPN3 CAPN5 CARD6 CARD8 CARD9 CARM1 CARMIL1 CARS1 CASP1 CASP10 CASP8 CASP9 CASS4 CASZ1 CBX2 CC2D1B CC2D2B CCDC138 CCDC146 CCDC159 CCDC34 CCDC39 CCDC85B CCDC86 CCDC88B CCDC92 CCDC9B CCL2 CCL22 CCL23 CCL24 CCL4 CCL5 CCND1 CCND3 CCNDBP1 CCNL1 CCR1 CCR3 CCR5 CCR8 CCT2 CCT4 CD101 CD164 CD180 CD1C CD1D CD24 CD300A CD300C CD300LB CD300LF CD36 CD37 CD38 CD3E CD4 CD53 CD58 CD68 CD69 CD82 CDC25A CDC42SE1 CDC45 CDCA5 CDCA7 CDCA7L CDCP1 CDH24 CDK18 CDK6 CDKN1A CDR2 CDR2L CDT1 CEACAM1 CEACAM21 CEACAM3 CEACAM4 CEACAM8 CEBPG CELF6 CEMIP2 CENPH CEP68 CEP72 CES2 CES4A CFH CFLAR CFP CHAC1 CHCHD3 CHEK1 CHI3L1 CHML CHMP2A CHPF CHPT1 CHRNA5 CHST10 CHST11 CHST15 CIROZ CKLF CLEC10A CLEC17A CLEC4E CLEC5A CLEC7A CLHC1 CLIC4 CLIP2 CLN3 CLSTN3 CLUH CMSS1 CMTM1 CMTM3 CMTM6 CNKSR2 CNOT12 CNPY3 CNR1 CNR2 COL23A1 COL4A2 COL5A1 COL9A2 COLGALT2 COPS7A COQ8A CORO1A CORO1B CORO2A COTL1 COXFA4L2 CPA3 CPD CPEB4 CPPED1 CPQ CPT1A CR1 CRACD CREB3L2 CREG1 CRIM1 CRTC3 CSAD CSF1R CSF3R CSGALNACT1 CSNK1E CSRP1 CST7 CTBS CTDSP2 CTH CTIF CTNNAL1 CTSD CTSK CXCR2 CXCR3 CXCR5 CXXC5 CYBA CYBB CYLD CYP1B1 CYP4F3 CYP4V2 CYRIB CYSLTR1 CYSLTR2 CYSTM1 CYTH1 CYTH4 DAAM2 DAPK2 DAPP1 DARS1 DBN1 DBNL DCAF4 DDN DDX10 DDX21 DDX50 DDX6 DDX60 DDX60L DEDD2 DEF6 DEF8 DENND11 DENND1C DEPDC7 DEPP1 DEPTOR DESI1 DGAT2 DGKE DGKG DHODH DHRS3 DHRS9 DHX58 DIP2A DKC1 DKK2 DLEU7 DLX2 DNAH1 DNAH17 DNAJB12 DNAJB2 DNAJC13 DNAJC4 DNASE1 DNMT3A DOCK10 DOCK4 DOCK5 DOK2 DPEP2 DPF1 DPH2 DPH5 DPY19L3 DSCC1 DSE DST DTD2 DTX1 DTX3L DTX4 DUSP10 DUSP18 DUSP22 DUSP3 DUSP4 DUSP6 DVL3 DYNC2H1 DYNLT3 DZIP3 E2F1 E2F5 EBF3 ECE1 EEFSEC EEIG2 EFHD2 EGR2 EGR3 EHBP1L1 EHD1 EIF2B3 EIF4EBP1 EIF4G3 ELF4 ELK3 ELL2 ELMOD3 EMILIN2 EML6 ENAH ENG ENKD1 ENO3 ENTR1 ENTREP3 EPAS1 EPDR1 EPG5 EPHA8 EPHB4 EPM2A EPRS1 ERAP1 ERAP2 ERGIC1 ERI3 ERMAP ERMN ESYT1 ETV4 EVL EXO1 EXOSC2 F11R F5 FAAH FAM151B FAM161A FAM216A FAM217B FAM234A FAM89B FANCE FARP2 FARSA FAT2 FBP1 FBXL5 FCER1G FCGR2C FCGRT FCMR FCRL6 FERMT3 FES FGD3 FGD4 FGR FHDC1 FILIP1L FJX1 FKBP4 FKBP5 FKBP6 FLOT1 FMNL3 FMO5 FMR1 FNIP2 FOXC1 FOXRED2 FPGT FUCA1 FUT7 FYB1 FYCO1 FYTTD1 FZD3 GAA GALM GALNT14 GAPT GARNL3 GART GAS7 GATA2 GBA1 GBA2 GBP3 GCSAML GCSH GEMIN5 GFUS GGT1 GHRL GIMAP6 GIMAP8 GIPR GJA3 GLG1 GLIPR1 GLRX GLTP GLUL GM2A GMIP GNA15 GNAI1 GNAI2 GNB1L GNG2 GNL3 GNS GOLGA8O GPATCH4 GPD1L GPR132 GPR137B GPR160 GPR162 GPR25 GPR34 GPR35 GPR63 GPR82 GPR85 GPRC5C GPSM3 GPT2 GRB10 GRIN2D GRINA GRPEL2 GSN GSTK1 GSTM2 GSTM4 GTF2IRD2 GTF2IRD2B GTPBP3 GUSB GYPC H2AC6 H2BC12 H6PD HAUS6 HBEGF HCK HCLS1 HEATR1 HEBP1 HELZ2 HERC5 HES1 HGSNAT HIC1 HIP1 HIPK2 HIVEP2 HIVEP3 HK1 HK3 HLTF HLX HOMER1 HOXA1 HOXD13 HPCAL1 HPD HS6ST1 HSD3B7 HSP90AB1 HSPA1L HSPA4L HSPA9 HSPD1 IARS1 ICAM1 ICAM2 ICAM3 ICAM4 ICAM5 ID2 IDS IFFO1 IFI16 IFI35 IFI6 IFITM10 IFNAR2 IFRD2 IFT57 IFT81 IGSF6 IGSF9B IKBIP IKBKE IKZF2 IKZF3 IL10RA IL10RB IL13RA1 IL16 IL18BP IL18RAP IL1B IL1RAP IL33R IL4R IL5RA IL6R IMMP2L INAVA INF2 INHBC INHBE INKA1 INKA2 INPP5F INPPL1 INSR INTS13 IPCEF1 IPO4 IPO5 IQCE IQSEC2 IQSEC3 IRAG1 IRF1 IRF7 IRX3 IRX5 IRX6 ITGA6 ITGAM ITGAV ITGAX ITGB2 ITGB7 ITM2B ITPK1 ITPKB ITPR2 ITPR3 IVNS1ABP JAG1 JAK2 JAML JDP2 JMJD1C JPH1 KAT2B KATNB1 KBTBD6 KCNC4 KCNE3 KCNH2 KCNJ15 KCNK17 KCNN2 KCTD12 KCTD5 KCTD7 KDSR KIAA0513 KIAA0825 KIAA1958 KIF1B KIF3C KIF5C KIT KLF11 KLF3 KLF6 KLHL22 KMO KRCC1 KYAT1 LAIR1 LAMB3 LAMC1 LAPTM5 LARP1B LARS1 LASP1 LAT LAX1 LBR LCP2 LDHA LDHB LDLRAD3 LDLRAD4 LDLRAP1 LEO1 LEPR LEPROT LFNG LGALS12 LGALS3BP LGALS9C LGMN LHX2 LILRA1 LILRA3 LILRA5 LILRB1 LILRB2 LILRB5 LIMD2 LIMS1 LITAF LMTK3 LONP1 LONRF1 LONRF2 LONRF3 LOXL3 LPAR2 LPL LPP LRCH4 LRFN4 LRG1 LRP1 LRP10 LRP3 LRP8 LRPAP1 LRPPRC LRRC25 LRRC36 LRRC8B LRRC8C LRRK2 LSP1 LTB LTB4R LTBP4 LTBR LUM LYAR LYN LYRM4 LYST LZTFL1 MACIR MAD1L1 MAN1A1 MAN2B2 MAP1S MAP3K11 MAP3K3 MAP4 MAP7 MAP7D3 MAPKAPK2 MARCKSL1 MARF1 MARS2 MATK MBD6 MBOAT7 MCL1 MCM10 MCM3 MCM4 MCM6 MCTP2 ME1 MEDAG MEF2D MEGF9 MERTK METAP2 MEX3A MFAP4 MFHAS1 MFSD2A MGAM MGAT3 MGAT4A MGLL MIDEAS MIDN MILR1 MINDY1 MKNK1 MLC1 MLKL MLST8 MMP15 MMP24OS MND1 MNDA MOB3C MOSPD3 MOV10 MPEG1 MPZL3 MR1 MROH7 MRPS2 MRTFA MRTO4 MSH2 MSRB1 MTA1 MTF1 MTHFD1 MTHFD1L MTHFD2 MTMR3 MTSS2 MVP MX2 MXD4 MYADM MYB MYBBP1A MYBL2 MYC MYD88 MYEF2 MYH15 MYH9 MYL12A MYO19 MYO1B MYO1F MYOF MYOM1 MZB1 NACC2 NAF1 NAGA NAGK NARS2 NASP NAT10 NBEAL2 NBR1 NCEH1 NCF1 NCF2 NCF4 NCKAP1L NCOA3 NCR3LG1 NDUFAF2 NDUFAF4 NEIL3 NEK11 NFAM1 NFATC1 NFIA NFKBID NGLY1 NHERF1 NHS NIBAN1 NINJ1 NINJ2 NKG7 NLE1 NLN NLRC4 NLRX1 NMT2 NOB1 NOG NOLC1 NOPCHAP1 NOTCH1 NPAS1 NPEPL1 NPEPPS NPM1 NR2F2 NRIP1 NRP1 NT5C2 NT5DC3 NTN1 NTNG2 NUBPL NUCB2 NUCLEOLIN NUDC NUMBL NUP160 OAF OAS3 OAZ2 OBSCN OGFRL1 OLFM4 OMG OPLAH ORAI1 ORAI3 ORC1 OS9 OSBPL1A OSBPL5 OSM OSTF1 OSTM1 OTP P2RX1 P2RX7 P2RY13 P2RY14 P2RY2 PA2G4 PACSIN3 PADI4 PAFAH2 PAICS PAK1 PAQR5 PARD6G PARP1 PARP10 PARP9 PARVG PATL2 PBK PCID2 PCK2 PCTP PCYOX1L PDCD11 PDCD2L PDE1B PDE4A PDE4B PDK1 PDLIM2 PDLIM5 PDZD7 PEAK1 PEAK3 PES1 PEX5 PFKFB2 PFKM PGAM2 PGAP3 PGBD5 PGD PGS1 PHF7 PHGDH PHLDA1 PHOSPHO1 PI4KB PICK1 PIEZO1 PIK3C2A PIK3CG PIK3R3 PIK3R5 PIK3R6 PIM1 PIP4P2 PIWIL4 PKD1 PKMYT1 PKN1 PLAAT4 PLB1 PLCB2 PLCB3 PLCG1 PLCL2 PLD1 PLD3 PLD6 PLEK PLEKHM1 PLEKHO1 PLEKHO2 PLIN5 PLOD1 PLPPR2 PLS1 PLXND1 PM20D2 PNO1 PNPT1 POLD1 POLD2 POLD4 POLN POLR1B POLR1E POLR3D POLR3G POR PPA1 PPARA PPARD PPAT PPFIA4 PPP1R16B PPP1R18 PPP1R27 PPP1R3B PPP4R1 PRAG1 PRAM1 PRCP PRDM1 PRDM11 PRDX1 PREX1 PRKAR1A PRKCB PRKCD PRMT1 PRMT2 PRMT3 PRMT5 PRNP PROS1 PRPS2 PRRT4 PRSS36 PRSS57 PSAP PSAT1 PSD4 PSEN1 PSMG1 PSMG3 PSPH PSTPIP2 PTDSS2 PTGER4 PTGES PTGS1 PTK2B PTP4A3 PTPN22 PTPN6 PTPRB PTPRC PTPRE PTPRF PTPRH PTTG1IP PUM3 PUS1 PUS7 PVRIG PWP1 PWWP2B PXK PXN PYCR1 QPRT RAB20 RAB31 RAB37 RAB3C RAB5C RABEPK RAC2 RAC3 RAD54L RALB RALGAPA2 RAP2A RARA RASAL1 RASAL2 RASGRP3 RASGRP4 RASSF4 RASSF5 RAVER2 RBBP8 RBFA RBM28 RBM38 RBM47 RBMS2 RBP5 RCBTB2 RCC1 RCSD1 REEP4 REL RELL1 RELL2 RELT RESF1 REXO4 RFC3 RFTN1 RFX2 RFXAP RGL2 RGL4 RGS1 RGS12 RGS2 RHBDD2 RHEX RHOBTB1 RHOH RHOQ RHOU RIDA RIPK1 RIPK3 RIPOR1 RIT1 RLIG1 RMI2 RNASE6 RNASEL RNF122 RNF141 RNF146 RNF149 RNF166 RNF213 RNFT1 ROGDI ROPN1L RPP40 RPS6KA1 RRP1 RRP1B RSL1D1 RSPH3 RTN1 RTN2 RTTN RUBCN RUMY4 RUNX3 S100A9 S100B S100Z SACS SAMD9L SAMHD1 SAMSN1 SAP30 SASH3 SCAMP1 SCARF2 SCN4B SCPEP1 SCRIB SCRN1 SDCBP SEC14L1 SECISBP2L SELENOI SELENON SELL SELP SEMA3G SEMA4A SEMA4B SEMA4C SEMA4D SEMA6B SERINC5 SERPINA1 SERPINB1 SERPINB10 SERPINB2 SERPINB8 SESN2 SESN3 SETD6 SETD7 SFXN4 SFXN5 SGSM2 SH2D3C SH3BGRL3 SH3BP1 SH3BP2 SH3RF1 SH3TC1 SHFL SHMT2 SHOC1 SIAH2 SIDT1 SIGLEC10 SIGLEC11 SIGLEC15 SIGLEC16 SIGLEC6 SIGLEC7 SIGLEC8 SIGMAR1 SIK1 SIN3B SIPA1 SIRPA SIRPB1 SIRPD SIX4 SKA3 SKAP2 SKOR1 SLA SLA2 SLAIN1 SLAMF8 SLC12A6 SLC12A9 SLC14A1 SLC16A1 SLC16A14 SLC16A3 SLC17A9 SLC1A4 SLC1A5 SLC25A17 SLC26A11 SLC27A2 SLC2A3 SLC2A5 SLC36A1 SLC38A1 SLC38A5 SLC39A14 SLC3A2 SLC43A1 SLC44A1 SLC44A2 SLC44A3 SLC45A3 SLC4A3 SLC4A5 SLC4A8 SLC5A3 SLC66A1 SLC67A1 SLC6A12 SLC7A1 SLC7A5 SLC9A1 SLC9A3 SLC9B2 SLCO4A1 SLCO4C1 SLCO5A1 SLFN12 SLFN5 SMG6 SMIM14 SMOX SMPD1 SNAI1 SNAI3 SNN SNTB2 SNX11 SNX18 SOCS3 SOD2 SORD SOX12 SOX4 SP100 SPATA13 SPATC1 SPECC1 SPNS3 SPON2 SPRY2 SPRY4 SPTA1 SPTBN2 SRCIN1 SRGN SSR3 SSRP1 SSX2IP ST6GAL1 ST6GALNAC4 STAR STARD9 STAT2 STAT6 STK11IP STK17A STK38 STK38L STK39 STOM STRADA STX3 STX7 STXBP2 SUCNR1 SUN1 SUN2 SUPV3L1 SYDE2 SYNE1 SYNE2 SYNGAP1 SYNGR1 SYNJ1 SYNRG TAF4B TANK TAPBP TAPBPL TBC1D10C TBC1D3H TBC1D4 TBL1X TBL2 TBXAS1 TCFL5 TCIRG1 TCOF1 TEAD4 TECPR1 TENT4B TENT5C TEP1 TERT TEX15 TFDP2 TFE3 TFEB TGFA TGFB1 TGFBR2 TGM5 THAP4 THBS1 THEMIS2 THOP1 TIGAR TIMM44 TIMP1 TIMP2 TIPE2 TIRAP TK2 TLDC2 TLN1 TLR1 TLR4 TLR6 TLR8 TLR9 TM6SF1 TMC6 TMC8 TMEM120A TMEM127 TMEM144 TMEM154 TMEM201 TMEM219 TMEM268 TMEM63A TMEM71 TMEM87B TMEM92 TMEM97 TMT1A TMUB2 TNFAIP2 TNFRSF10D TNFRSF1A TNFRSF1B TNFRSF21 TNFRSF8 TNFRSF9 TNFSF9 TNNI2 TNRC18 TOMM70 TONSL TOP1MT TOR1AIP1 TOR2A TOX TPP1 TPT1 TRAF3IP3 TRAP1 TRAPPC14 TRAT1 TREM1 TRIB1 TRIB3 TRIM22 TRIM38 TRIM65 TRIM66 TRIM8 TRIP13 TRIT1 TRPM4 TSC22D3 TSEN15 TSEN2 TSEN34 TSKU TSLIG3C TSPAN14 TSPAN31 TSPAN33 TTC14 TTC9 TTLL3 TTYH3 TUBE1 TXLNG TXNDC16 TXNIP TYK2 TYRO3 UAP1 UBA7 UBE2J1 UBL3 UCHL5 UGT2B11 UNC119 UNC5B UNG UPB1 UPP1 URB1 USP13 USP40 UTP4 VAMP3 VASP VAV1 VDAC1 VEGFA VIM VLDLR VOPP1 VPS41 VPS8 VSIG4 VSIR WAS WASF1 WBP1L WDFY3 WDR12 WDR3 WDR35 WDR37 WDR62 WDR74 WDR90 WNT10B WRN WSB1 WT1 WWC1 XPO5 XPOT XYLB YARS1 YBX3 YPEL5 ZBED11 ZBED4 ZBTB16 ZBTB21 ZBTB46 ZBTB47 ZBTB48 ZBTB7B ZCCHC24 ZDHHC14 ZDHHC7 ZDHHC9 ZFHX2 ZFP36 ZFPM1 ZFYVE28 ZHX3 ZMYND19 ZNF217 ZNF22 ZNF226 ZNF254 ZNF385A ZNF467 ZNF598 ZNF641 ZNF652 ZNF697 ZNF710 ZNF75D ZNF780A ZNF862 ZNRF3 ZSCAN30 ZSWIM8 ZYX
